Paper: PMC4741898
Gene lists read by software from the paper's tables and supplementary files (Rummagene). Names were converted to human gene symbols, whatever the organism studied; row order is not kept.

Column: oncotarget-06-40327-s005.xlsx-Sheet1-Supplementary_Table_6B_Significant_results_P_0_05_of_eQTL_analysis_on_rs17836917_and_the_expression_of_CCL2_CCL7_CCL8_CCL13_and_CCL1
Caption: suggested that rs17836917 was significantly associated with the expression of CCL family genes nearby (**Supplementary Table S6B**)
Genes (6): CCL1, CCL13, CCL2, CCL7, CCL8, ID2

Column: oncotarget-06-40327-s005.xlsx-Sheet1-Unnamed_1
Caption: suggested that rs17836917 was significantly associated with the expression of CCL family genes nearby (**Supplementary Table S6B**)
Genes (5): CCL1, CCL13, CCL2, CCL7, CCL8

Column: oncotarget-06-40327-s004.xlsx-Sheet1-Supplementary_Table_6A_Results_of_differential_expression_analysis_on_genes_within_1_Mb_around_the_newly_identified_SNPs_in_two_public_databases
Caption: on genes within 1 Mb regions around the lead SNPs in two public databases (**Supplementary Table S6A**)
Genes (18): ASIC2, CCL1, CCL11, CCL13, CCL2, CCL7, CCL8, CDC42SE2, CHSY3, FNIP1, HINT1, ID2, LYRM7, MYO1D, RAPGEF6, SPACA3, TMEM132E, TMEM98

Column: oncotarget-06-40327-s004.xlsx-Sheet1-Unnamed_1
Caption: on genes within 1 Mb regions around the lead SNPs in two public databases (**Supplementary Table S6A**)
Genes (17): ASIC2, CCL1, CCL11, CCL13, CCL2, CCL7, CCL8, CDC42SE2, CHSY3, FNIP1, HINT1, LYRM7, MYO1D, RAPGEF6, SPACA3, TMEM132E, TMEM98
